Gene lists read by software from the paper's tables and supplementary files (Rummagene). Names were converted to human gene symbols, whatever the organism studied; row order is not kept.

Genes (64): LAG3, TNFRSF17, BTLA, CD48, CD27, KIR2DL1, TIGIT, TNFRSF25, TNFSF13, KIR2DL3, KLRK1, IL6R, CXCL12, TNFSF15, IL6, CD40, CD86, TNFRSF13C, MICB, TNFSF9, CD28, TNFSF18, CD40LG, IL2RA, CD96, NT5E, CXCR4, TNFRSF13B, TNFRSF18, VTCN1, CTLA4, CD160, HAVCR2, CD80, CSF1R, TNFRSF9, CD70, ICOS, CD274, HHLA2, CD244, ENTPD1, TNFRSF4, ULBP1, IL10RB, PDCD1LG2, TNFRSF8, TNFSF13B, KDR, PVR, TGFBR1, ICOSLG, TNFRSF14, ADORA2A, LGALS9, RAET1E, TGFB1, KLRC1, IL10, TMIGD2, TNFSF4, TNFSF14, PDCD1, LTA
Column: fgene-13-845373.nxml--Gene
Caption: TNFSF13B, TNFSF4, ULBP1, KIR2DL1 in the TCGA database associated with SLC6A8 expression in LUAD (**Table 3**)  The correlations between expression of SLC6A8 and immunomodulators in LUADADORA2ABTLACD160CD244CD274CD96CSF1RCTLA4HAVCR2IL10IL10RBKDRLAG3LGALS9PDCD1PDCD1LG2TGFB1TGFBR1TIGITVTCN1CD27CD28CD40CD40LGCD48CD70CD80CD86CXCL12CXCR4ENTPD1HHLA2ICOSICOSLGIL2RAIL6IL6RKLRC1KLRK1LTAMICBNT5EPVRRAET1ETMIGD2TNFRSF13BTNFRSF13CTNFRSF14TNFRSF17TNFRSF18TNFRSF25TNFRSF4TNFRSF8TNFRSF9TNFSF13TNFSF13BTNFSF14TNFSF15TNFSF18TNFSF4TNFSF9ULBP1KIR2DL1KIR2DL3

Paper: PMC9185669
